Paper: PMC4329100
Gene lists read by software from the paper's tables and supplementary files (Rummagene). Names were converted to human gene symbols, whatever the organism studied; row order is not kept.

Column: v1.xml-Table_1-Gene
Genes (5): TFPI PROCR ENTPD1 TF GAPDH
